Source: Rummagene, which extracts columns of genes from supplementary tables. Genes are given as human symbols even where the study used another organism, and not in the table's order.

Genes (7): AANAT, ASMT, DDC, NAT1, NAT2, TPH1, TPH2
Column: v1.xml-Table_2-Unnamed_0

Paper: PMC5571864
